Paper: PMC8121838
Source: Rummagene, which extracts columns of genes from supplementary tables. Genes are given as human symbols even where the study used another organism, and not in the table's order.

Column: 41467_2021_23097_MOESM3_ESM.xlsx-SD1-Unnamed_6
Caption: Next, we performed targeted capture sequencing that covered **1**  Supplementary Data 1-2
Genes (42): KDM6A, KLC2, IDH2, NRAS, PDS5B, WT1, CREBBP, ABL1, IKZF1, KMT2D, PTPN1, MDM2, BCORL1, ASXL2, IDH1, CTCF, MYH11, DST, RAF1, SMC3, SETBP1, ASXL1, BCOR, SETD2, SETD1B, SMC1A, MYC, TET2, CCND2, USP9X, GATA2, UBE2A, TP53, NOTCH1, CBL, PTPN11, NBEAL2, DNMT3A, PHIP, PHF6, STAG2, RUNX1

Column: 41467_2021_23097_MOESM3_ESM.xlsx-SD2-Unnamed_6
Caption: Next, we performed targeted capture sequencing that covered **1**  Supplementary Data 1-2
Genes (16): TET2, BOD1L1, IDH2, CCND2, AR, TLR2, WT1, CDH23, KMT2D, IKZF1, GATA2, PTPN11, KLC2, ASXL1, SETD1B, DNM2
